Gene lists read by software from the paper's tables and supplementary files (Rummagene). Names were converted to human gene symbols, whatever the organism studied; row order is not kept.

Genes (1490): ARPC5L, VAPB, CSRP2, DCTN2, TXNDC12, PRPF19, RPS13, CCT3, ABAT, NIPBL, MED10, AMOTL1, VPS35, NDUFA13, MRPS35, PRPF4, ESYT1, COG2, BZW2, COL9A3, FKBP2, FRS2, TXNL1, UNC45A, ATP5ME, MAX, EIF3I, PRR14L, S100A4, ATXN2, CUTA, MSLN, EHBP1L1, CYGB, NGRN, PAFAH1B2, GNAI2, DDI2, NAP1L1, CPVL, HTRA2, ITGB3, IARS2, VIM, PSMA2, ERC1, FH, TCEAL1, PCDH1, NONO, EIF4A3, RPRD2, APC, TIAL1, IPO5, GNS, FSCN1, DYNC1LI2, PPID, CCDC97, TBL1XR1, SOX2, CCDC59, SUPT5H, SPR, IKBIP, MYH14, PMPCB, CUL2, STAT1, NDUFV2, TIA1, ERICH5, CAPS, SRP54, HMGCS1, PSMF1, CSDE1, PTK2, GPKOW, PRXL2A, NANS, HIBADH, UBFD1, MTMR2, MDH1, GDI1, NFATC2IP, RBM33, ABCE1, PAX8, CRIPT, ESD, EIF4G2, URI1, PSMA1, SFN, TRIP10, BCL7C, SORBS3, TPP2, TUFM, ACAA1, MACROH2A1, PML, PPIC, PACSIN1, PPIB, PARD6B, PEF1, PRDX5, METTL14, MED1, RSU1, PTGES3, GTF2E1, SKIC8, TAX1BP3, HSPA13, FXR1, GSTP1, YWHAE, UGGT1, POLR1C, RAB10, TNPO1, TOMM22, C1orf198, OSBP, CANX, PPP1R9B, FBLIM1, MAT2A, GNG12, GSR, UPF1, HM13, ERH, CAB39, MAST4, COBLL1, LGALS1, MEA1, PFAS, LONP1, MYO6, PRDX4, ARHGDIA, GFPT2, PPP1R7, AP2B1, RBM47, RWDD4, CBL, RPL17, USP14, NDUFV3, MAP2K1, FTO, PLOD1, PSMD11, NME3, ARID1A, HNRNPK, SH3GLB1, PSMD12, CTSA, RPL3, ATP1A1, AAK1, ENY2, PPCS, CSK, ADH5, ATP5F1A, SRGAP2, HMOX2, API5, EHD1, PRPSAP2, MCM2, PSMD1, SP1, FXN, SMU1, GMNN, ATP5PO, LGALS3, UROD, NAA15, DDX21, STX3, RPL14, PPIA, GSTO1, TMF1, SLC25A24, TRAP1, GET3, BCAT2, NAGK, PREP, PPIL1, MAGED1, HNRNPF, GSKIP, DNM1L, ACAT2, BANF1, GLRX3, KPNA6, HINT2, PGLS, TXNDC17, FAF1, MCM6, C1orf52, CMBL, NMI, UBA3, ESF1, CAPNS1, ACAD9, ATP6V1B2, SQSTM1, RBM5, ZGPAT, HSPB1, NT5DC1, SP100, TIMM9, MAP4K4, PAIP1, TWF1, ALDH1B1, MRPL41, TES, FILIP1L, DNAJB1, UBXN4, CRK, CCDC102A, CCT4, CFL1, ABCF2, RPS3A, INTS12, COPS4, PLEKHA7, NDUFA2, ZC3H8, DCTN3, FTL, UBA6, PRDX6, RPL13, GABPB1, GORASP2, RANBP2, LYPLA1, PHIP, ACAT1, NCOR1, CMPK1, PABIR2, EIF3F, RPL7, OGFR, ZNF609, STX6, LAMP2, SEC31A, GMFB, NAPA, DRG1, TTLL12, PTK7, PSMC5, TOR1AIP1, ADSL, ANXA6, SNAP25, TFPT, PSMC1, CCT5, EIF5A, PGK1, MVP, CASP3, MEF2D, PPIE, ARFGAP2, ACTL6A, PARP1, PRPF8, CDKN1B, VAMP8, IGF2BP3, C15orf40, SLC16A3, EDC4, SNRPA, RPL19, ARSA, YWHAZ, CCAR2, DDX42, ABRACL, DDAH2, NDUFS8, OTUB1, CHCHD4, UGDH, SSB, NDUFB10, TRIM29, RABIF, ILK, HYOU1, ARCN1, NHERF1, VASP, RPS18, CTSD, NHERF2, APLP2, ATP5MG, GBE1, ILF2, UBA1, ATG3, SEC22B, GBP1, RHPN2, AAMDC, DHX9, RPS11, HSP90AB1, MIX23, PGRMC1, CRYZ, LGALS3BP, ATRX, RRM2, MTHFD1, NUDCD2, DTNBP1, ATP5IF1, CC2D1B, G6PD, HECTD1, CRABP2, HSPA1A, GMPS, PSMD2, RUVBL1, NOC3L, COPG1, PSMB3, MTPN, PPP1R12B, PPP1R12A, NME1-NME2, ACTR3, CIAO2B, PFKM, DDOST, EIF3J, PUS7, TOR1AIP2, THYN1, EIF5B, NRF1, PHGDH, KDM3B, HEBP1, NSDHL, IMPA1, IRF2BPL, EIF4A1, UBE2G1, RREB1, SRSF4, GSS, SNRNP200, AIF1L, FKBP10, TBC1D4, WASL, ACTN1, AHCYL1, MAPRE1, RAB5C, PSMC2, PPM1G, RALY, RO60, KIF5B, CNPY3, CDC37, LRPPRC, DDAH1, AIP, DYNC1I2, H1-4, PKP3, C12orf57, HSD17B10, SYF2, MRFAP1, SAE1, PDS5A, SYNCRIP, QPRT, ERP29, UPP1, MRPL49, RBP1, YWHAG, PDHB, U2AF1, NIBAN1, FAHD2A, PCMT1, RPS20, RNASEH2C, AKT1S1, SNX12, NQO1, MAPT, SF3A2, TUBB, SHROOM3, WDR1, RAB7A, SSBP1, ZNF706, MRPL52, ITM2C, ZFYVE19, UQCRC2, SSR4, RNF126, EFNB2, SPTBN1, GNPNAT1, SF3B3, PNKP, BRK1, P4HB, PDIA6, STOM, ACADM, HNRNPH1, ARPC2, BOD1, TMEM214, AHSA1, RIN1, CYRIB, ACBD3, FAM171A1, TMPO, RSRC2, CDC5L, RAN, CAPN2, ADAM10, EPS8L1, TMEM132A, ANP32B, POLD1, IMPDH1, BAIAP2L1, TOP2B, NPM1, HSPA4L, LRRC47, PMVK, HSPA5, NDRG1, GPRIN1, SND1, STAM, HELZ, GATAD2B, RNF113A, TXN2, RNMT, CARS2, SH3BP5L, RPS7, RRM2B, MSH2, CORO1B, PSMB1, PNPT1, STAU2, RAB11FIP3, ENO1, PSMA7, USP9X, PCK2, PSMD6, GAPDH, TAF10, LARS1, PLS1, HAUS6, ATL3, AIMP1, PLS3, XPOT, CTSZ, MED4, SMG9, FDXR, GYG2, TSTD1, GLOD4, NGLY1, NES, MYBBP1A, PCYT1A, BTF3, NIPSNAP1, PAIP2B, UMPS, RPS16, MICAL3, SPC24, MCM5, DDX23, CPNE3, FAM204A, PPP2R5D, PGM2, DNAJB2, SLK, HSP90AA1, RRP1, RPL18, PARN, PGD, C19orf25, TFG, TIPIN, PGAM5, RTF2, MIEN1, WARS1, CTPS1, NELFB, DDX5, SRPRB, ATP5PD, CBR1, DDRGK1, PMM2, ACOT9, CAP2, SORD, MDC1, CCT8, TUBB4B, WRNIP1, KMT2A, POLR2D, SNCG, PPP2R1A, USP10, BAX, ARK2N, DPP3, NUP42, BAG2, PPAT, TARDBP, CYB5A, HNRNPC, FAH, FLOT1, RPL12, FAM32A, S100P, PTPN23, UAP1, NXN, CBS, NUP35, HADHB, PRMT5, YWHAB, U2AF2, GOT1, CLUH, ADD1, DLAT, CLTC, BAG6, VCP, SMC4, PPP4R2, CAP1, PDHX, TIMM50, BLOC1S3, SRFBP1, CPSF7, SOD2, CHD4, REXO2, IPO9, CRTC2, HNRNPA3, S100A6, DSC2, IDH2, KNSTRN, USP7, PDRG1, ALDOA, DDX46, ERGIC1, SRSF10, PRKDC, EIF4A2, CCS, HMCES, GOLGA3, NAA10, GEMIN6, LANCL1, CWC25, CHCHD3, BCAT1, PABPC1, SNX18, ATP6V1A, RBPMS, ATP6V0D1, NUP155, FLNA, EIF3K, RBM27, CCT2, GTPBP4, MXRA7, PPFIBP1, EIF3L, SUCLG2, FKBP4, RPL7A, ASAH1, NARS1, UBE2L3, ATOX1, PACS1, RAB8A, HK1, MBD2, GRN, CCDC186, RILPL1, CASK, RSF1, SLIRP, TPT1, PSMC3, RECQL, SLC4A1AP, NIBAN2, DSTN, FKBP8, CLASP1, ATP1B3, SMC2, DCDC2, FASN, GFPT1, MCFD2, ILF3, ALDOC, FDFT1, SDCBP, TIGAR, GNPDA1, SSU72, OPLAH, MRPS31, TRAPPC3, SUCLA2, TACSTD2, SUGT1, DGKA, CDC42EP1, EXOSC4, RTF1, SUCLG1, RPL5, PGAM1, NUP54, GGCT, ETFB, SUPT16H, SIN3A, ECH1, SART3, TRMT61A, ABHD12, BICD2, CAD, SRP72, PRDX2, IQGAP1, S100A16, DSP, KPNB1, PLAA, PES1, EML3, ISG15, CTSB, ALDH3A2, CTNNA1, UPF2, RIC8A, DDX1, GOLM1, EFTUD2, GSTM3, OSBPL11, PUM2, TMEM109, CD276, DAZAP1, HGS, AFTPH, NUMA1, XRCC6, GCFC2, RPN1, ADI1, GPN1, PAK2, SH3GLB2, SERPINH1, PPP6R3, PRPF40A, XIAP, PPP1R11, RPL6, GDI2, CKAP5, RAP1GDS1, GRWD1, YWHAQ, MAL2, XPNPEP1, CSE1L, FTH1, NUP50, DLGAP5, PRPF3, ABCF1, LSR, EIF4EBP1, DLGAP4, PDCD6IP, CEP85, USP6NL, FAF2, NHP2, WNK1, GPBP1L1, DPF2, PSMD14, CS, NOSIP, RPL10, PLBD2, MYO1C, WDR33, CPNE1, PDCD6, UBL4A, RRP9, IGFBP7, PTRHD1, PRPF6, C9orf40, GLB1, IDH3A, THUMPD1, TPBG, APMAP, DSG2, PSMB2, CNDP2, NAP1L4, CTNNA2, TSC22D2, CDH1, DKC1, SEC24B, SYNJ2, BYSL, PDCL3, NUP43, AGR2, GLRX5, TOM1, GNL1, KPNA1, FNBP1, AKR1A1, WDR44, BCCIP, MCCC2, FAM168A, STK3, PYGB, EPB41, RAB5B, IMMT, SDAD1, RPL24, SERF2, ACTB, NDUFA8, IFI35, GLO1, SWAP70, ITGB1, GALE, SDC4, XRN2, IMPDH2, SEC61B, ADD3, FAM120A, TOMM34, SEC23B, MACF1, RAPH1, SON, PAFAH1B3, ZFAND6, TALDO1, COPZ1, OXR1, LAMC2, KRI1, CCDC9B, EIF2S2, PUF60, HTATSF1, CES2, NDUFAF2, CNOT1, BOP1, HNRNPUL1, DCPS, NRBP1, SCARB2, PIH1D1, PSMD8, ARHGDIB, ZNRD2, PPIF, RELCH, NCAPH, LAMTOR1, GOT2, ALDH2, ATP1B1, SLC38A10, GTF2F2, GRPEL1, PSMC6, PNP, DNAJC1, LDHB, MCAM, DDX6, LSM8, OPTN, KLC3, GBA1, CDK5, NPEPPS, RPL38, KIAA1143, COPA, RTN4, TMX1, HSD17B4, ATP6AP1, GOLT1B, STRAP, LAMP1, EPS8, RAB1A, TSC22D1, DAP3, CLIC4, CAND1, NEBL, ORC2, NPC1, PTBP1, ASNS, ANXA5, MAP1S, PDP1, PSMB8, RRM1, ALDH9A1, DDX39B, RBM42, ACTR1A, CDC42, MDH2, EIF3A, PKIA, CPPED1, PRDX1, OSTF1, KARS1, EPB41L1, MRPS23, TIMM8A, PSMD4, ACLY, ANXA4, SSR1, ATF2, POLR2A, SDSL, VDAC2, MEAF6, SMARCA5, H4C1, FARSB, PPA1, NSFL1C, HEXIM2, MUC20, RPS9, MPHOSPH6, USP5, CDK5RAP3, MAPK14, ACOT7, AP2M1, UFM1, IGFBP5, TRIM28, RPS2, SLC9A1, BCL9L, GSN, SDF2L1, ACP1, TSR1, AP3S1, TXNDC5, MAPK1, SNX3, PIR, TSFM, UBE2O, GLIPR2, LPXN, PEPD, ARL6IP5, IARS1, DLST, STX7, SETD7, MSN, HSPA4, MATR3, THBS1, EIF6, EPB41L4A, NLE1, VCPIP1, HSPA9, RARS1, GPD2, NUTF2, PICALM, FBXO7, ERAP1, RAD50, PABPC4, RNF181, NAPRT, ARF5, ZFYVE16, TRIM25, TOP1, DNAJC10, TAF15, CRTC1, YLPM1, KHDRBS1, SPINT1, GGH, DNAJB14, IDE, SLC7A5, COTL1, HS1BP3, AP1M1, RCC1, RPS5, KIF2A, RPL21, ATP6V1E1, GMPPA, SCFD1, AMOT, RPN2, SNRPD2, RPS3, PHPT1, NOL7, TLN1, PFN1, MSX2, PLD3, PA2G4, PDXK, APEH, PBXIP1, ADAR, RDX, CRIP2, BZW1, PPIH, HNRNPM, ECHS1, DYNC1LI1, C1orf50, DDX17, GAK, STUB1, AKR7A2, EIF3G, TCP1, CCAR1, S100A11, MYG1, HDLBP, HNRNPH2, MPST, CD63, HOOK3, SERPINB6, OCIAD1, SSRP1, ACO2, MTHFD1L, TRA2A, DHCR7, CSF1, HGH1, HADHA, PTPN11, GPHN, ATP5F1B, RPS27, STX12, ELF1, CDCP1, BAG1, AIFM1, ARHGEF5, PFDN5, CLIC3, PGP, INPPL1, ENDOD1, HINT1, BABAM1, RANGAP1, SRC, CFL2, RAB2A, HNRNPA0, LTA4H, PPA2, CORO1C, CHP1, EIF4G3, NDUFS3, SYNRG, ALDH18A1, BUB3, IDH1, GPI, RPRD1B, PDHA1, GPALPP1, SACK1H, HNRNPD, TMEM263, PSME2, ACBD7, CHMP2A, BLOC1S2, FEN1, ABCF3, ARL3, CAPN1, GBP2, RPLP1, NUDT9, TUT4, KHDRBS3, TRMT1, ZNF768, S100A10, RRP1B, EFHD1, LRATD2, ANKHD1, TAGLN2, CWC27, GTF2I, FERMT2, YARS2, PSPH, EIF3D, COPS2, TOX4, NIF3L1, FAM50A, SUMF2, NHLRC2, PHB1, CUX1, PPFIA1, TXN, ATP2B4, NMD3, EIF5, LETM1, CDKN2AIP, HMG20A, PFKL, CBX1, GATD3, SLC7A6OS, UBE2K, CALU, MRPS34, VTA1, NT5E, COXFA4, XRCC5, COPB1, PGM3, SPEN, RPL28, AARS1, GAB1, CDKN1C, NRBF2, PRKAR1A, OLA1, CLIP2, U2SURP, GART, RBX1, FN1, PLCB3, TPI1, CALCOCO2, SEC24C, RNASET2, STIM1, NFATC2, ACTN4, BID, ARF4, ZDHHC5, PNPO, CARS1, PRKRIP1, ACTBL2, TARS1, GOLGB1, VARS1, RTRAF, EIF4EBP2, CALR, PDIA3, RAVER1, SCAMP1, KCMF1, HEXB, CAPZB, RCN3, TPP1, CDK12, AHCY, NOP14, UBAP1, SPATS2, USO1, TIMM10, MNAT1, CYB5R3, ACTR2, JUND, DYNC1H1, RPL11, YARS1, EPHX1, NCSTN, SF3A3, ZNF830, PRKAA1, DNAJC2, OGA, HARS1, MAT2B, RPL31, SNRPD3, PRCP, RTCB, USF2, GRHL2, TMED9, THOC2, SDC1, OSGEP, HSP90B1, PDCD11, CNOT2, PSPC1, SCOC, EEF2, UBE2V1, DDB1, GOLGA5, SLC12A2, APBB2, BROX, SUB1, LRRC40, CALML3, NPLOC4, ITGAV, SGTA, PSAT1, MPRIP, EEF1G, FDPS, ACAA2, MRC2, THOP1, H1-3, LDHA, IGF2BP1, BSG, PSMD3, RPS14, SEC23IP, UGP2, LPP, JUP, NMT1, NUDC, NCAPG, OXCT1, PIN4, COPS8, NDUFA7, ELAVL1, NOL8, PTER, AP1B1, SNX6, APRT, PABPN1, PPP1CA, VPS4B, VPS26A, DHX15, EFCAB14, MTA2, LLPH, POLR3G, SNX5, AMOTL2, TAGLN, DENR, PHACTR4, CAPZA1, ITM2B, AMPD2, PLEC, PARK7, HNRNPR, VPS4A, HSPD1, NFU1, RPL9, NDUFAB1, PHC2, PDIA4, ARPC3, PTPN12, PRKAR2A, RPS12, RBM39, PSMD13, EHMT2, RUVBL2, GINS4, SRP14, PFKP, SNRPF, LRBA, CRKL, TNIP1, GADD45GIP1, BOLA2, FAM114A2, TGOLN2, PSME1, PCBP2, OGT, DNAJB11, PAFAH1B1, LAP3, TBC1D10B, TRNT1, FKBP15, OPA1, PCNA, RAB3D, SNAPIN, RPL27, CLIC1, CAMSAP2, SAP18, WWTR1, TFRC, KRT18, CERT1, CD47, HPCAL1, MIF, COPS3, H2BC26, HUWE1, YWHAH, CTBP2, UBE2M, GANAB, BCL2L13, POLR1G, KAT7, FLNC, PDXDC1, PLXNB2, MCM3, SH3GL1, STX8, DLG1, AK4, EML4, HNRNPL, CTSL, P4HA2, TRMT10C, RPL22, ATIC, RPL10A, EIF3B, ANXA1, MBNL1, EIF1AD, CIAPIN1, BCL9, NHSL3, SDHAF2, VAPA, GOLM2, PYGL, CACYBP, NAT10, CKAP4, DIAPH1, NCOA2, TPR, NUP93, FSAF1, SYTL1, OAT, FABP5, CASC3, GLS, SRP68, RABGAP1, CISD2, ITGA5, NFYB, TKT, MRPS5, FARP2, LSM1, ITGA2, GAA, CCT7, ARHGEF11, RBM12, NDE1, PSMA6, MIA2, FLII, MTAP, IPO7, TWF2, SPTAN1, RBM15, MRGBP, PTPMT1, SERPINB1, VCL, TRA2B, ARPC5, LAMA5, ANAPC13, MED29, BCL10, RAB11FIP4, PITRM1, CUL4B, COPB2, PKM, PSME3, CAPZA2, DLD, HLA-B, BLVRA, AP2A2, BCAM, LENG1, EPRS1, PEBP1, NIT2, ARGLU1, UBE2Z, APEX1, PSMA3, STOML2, SHMT2, ABHD11, BMP2K, LNPEP, SERPINB9, RAB14, COMT, SAR1A, KPNA3, MIER1, HYCC2, SRP9, XPO1, MAGED2, PSMD5, BUD13, DNAJA2, AMD1, TBC1D5, QKI, PCBP1, FLOT2, DECR1, AK2, CHTF8, HSPA8, EFNB1, TMED10
Column: mmc4.xlsx-VENN-upregulated-protein

Genes (335): TCF7L2, HOXC6, TOP2A, EED, H3C6, NR4A2, PLAG1, ID2, ZNF382, SRSF2, RBL1, BRCA1, WDR5, MXD3, PPARA, NUCLEOLIN, REST, H2AZ1, ZBED6, CRTC1, SOX5, XBP1, H3-4, HOXC8, ATF2, FOXO3, MED23, TP73, HES1, GATA1, ATF3, SMARCA4, NCOR2, MDM2, PRKDC, GTF2I, IKZF3, HDAC5, NFE2L3, TCF20, BRD4, MXI1, MAX, MYB, CEBPA, TFAP4, GFI1, CDK8, EBF1, NAP1L1, RUNX2, PRDM1, MYCN, HMGA1, HOXA9, PCGF1, RELA, EZH2, TCF7L1, STAT5A, FOXC1, PAX3, SNAPC2, CUL4B, TWIST2, SOX1, FLII, SIN3A, KDM8, SMARCE1, NR1H3, SQSTM1, CTNNB1, HDAC1, SAFB, SP3, GPS2, ARNT2, E2F3, ASCL2, PPRC1, PDX1, NFKBIA, TWIST1, ZBTB14, MEN1, MNT, HTT, STAT3, YY2, SP1, NR3C1, SMAD3, POU2F1, NFIA, CARM1, PAX7, MLXIP, CERS6, ESRRA, WT1, HDAC3, FOXL1, VHL, TP63, DDIT3, NR4A1, CERS2, BACH1, RARA, YAP1, GLI3, FOXM1, TSC22D3, ZMIZ2, ATF6, SOX3, PHF21A, NR0B2, KLF2, SMAD1, TBP, TAL1, SMARCD3, MYC, TFAP2A, KDM5B, EEF1A1, SATB1, E2F1, MXD4, ID3, TFEB, H2AX, ALG1, RPS25, GLI2, RXRB, UBE2L3, ARNT, APEX1, TBL1X, AEBP1, NR1H4, HOXA2, ZIC1, ELK1, HOXA10, WASHC1, DHX9, ETV5, FOSB, KLF5, ESRRG, FOXH1, TARDBP, ESR1, SIX6, PRKG1, GTF2B, PPARG, TCF4, RPS20, ATN1, NR2C2, RARG, JUN, ZIC2, CREB3, FOS, TGFB1I1, ELF4, NKX2-3, CDK2, STAT4, LHX1, NUPR1, PRDM16, FOXQ1, SIN3B, HOXA11, CAVIN1, REL, CEBPD, NCOA4, MTPN, BUD23, RUVBL1, NR3C2, EP300, TP53, JUNB, E2F4, SUZ12, RPA2, FLI1, MYBL2, MYH9, KAT2B, HES3, MED14, ACO1, EN1, TAB2, ERG, CTBP1, HDAC2, ID1, BTRC, ZNF366, CCND1, ZNF217, MLX, JUND, ESRRB, ESR2, KAT2A, SREBF2, IRF8, SMAD5, AFF1, DDX17, BHLHE41, BCAS3, KAT5, NKX3-1, HLX, TAF1, DYNLL1, BHLHA15, CERS3, KMT2A, CCNT1, ZBTB17, GLI1, DACH2, NDN, CDC45, RPL21, DPY30, PML, BCL6, IGF2BP1, KMT2B, SMAD4, FOXC2, KLF4, FOXO4, CERS5, CREB1, CDK9, PPARGC1A, BAP1, MITF, EOMES, ZFAT, YY1, RXRA, NANOG, TBX2, ATF5, TFAM, CREM, PGR, PIAS3, MTBP, ALYREF, CREBBP, MED1, RNF112, BRD2, GATA3, AR, SNAPC4, FOXO1, CEBPG, ACTN4, TRIB3, RUNX1, RB1, TCF3, SET, HOXD3, SIRT1, CDK2AP1, NRF1, TLE1, SIM1, EGLN3, PPARD, CEBPB, AHR, ERCC2, MBD3, JUP, HIF1A, STK11, PLAGL2, HOXB4, LEF1, CNBP, IRS1, ACTL6A, KLF15, CDX2, SMARCB1, MUC1, OSTF1, ZBTB16, RNF20, EGR1, RPL15, LMO4, HNF4A, ATF4, MBD2, THRB, CDKN2A, NCOA5, LCK, SOX2, PRDM2, TFAP2C, ASCL1, SPDEF, RPRD1B, SREBF1, NOTCH1, RAD21, LYL1, CBX5, EPAS1, APC, NFE2L2, TFE3
Column: mmc3.xlsx-6_COLO320DM_UPSR-Upstream_Regulator
Caption: only 29 DEGs were found in RKO control cells (Figures 2B and S2A and **Table S3**)  Table S3. Excel file containing the results of NOISeq differential expression gene/RNA sequencing analysis, related to Figure 2(Sheets 1–5) Lists of differentially expressed genes (DEGs). The sheets contain columns depicting symbol, GeneID, log2 fold change, and probability. For all sheets, upon vehicle control (0.01% DMSO) and G007-LK (1 μM) treatment (24 h) of COLO 320DM, UO-31, OVCAR-4, ABC-1 and RKO tumor cell lines. (Sheets 6–9) Lists of predicted upstream regulators (UPSR). The sheets contain columns depicting upstream regulator, log expression ratio, molecule type, predicted activation state, activation Z-score, p value of overlap and target molecules in dataset. (Sheets 10–15) Lists of UPSRs selected by p value of overlap <5 × 10−5 and absolute activation Z-score > 0.5 or < −0.5

Genes (392): CCNE1, NOTCH1, TP53, ATN1, GLI1, TFB1M, ARID4A, PDX1, PIAS1, PPARG, HDAC1, NR3C1, NFYA, TAL1, NR1H3, E2F4, KLF4, IRF2, ZNF24, HOXB5, STAT5B, E2F3, TFDP1, CDCA7L, HTT, KAT5, NKX2-1, TCF3, FHL2, PHF2, ID2, PKN1, PAX6, GABPA, YWHAE, SQSTM1, BMI1, SREBF1, DDX1, CUZD1, CDKN2A, DMAP1, TRIB3, SRSF1, SMAD3, HDAC2, YAP1, PPARD, RUNX1, DNMT1, TRRAP, ZNF366, ID1, ORC1, SOX4, MTBP, RBM39, TSC22D1, BRCA1, H2AZ1, MTPN, ORC4, NRIP1, APP, KDM3A, CDC20, MTDH, MBD2, ARNT, REL, NANOG, MNT, SHOX, STAT6, ORC2, LHX2, FOXK2, KLF5, FOSL1, PTGES2, RXRA, TBX2, MYB, PHF8, THRB, TARBP2, CKS2, SIN3B, SRY, ESR2, TRIM24, POU2F1, KLF1, SP1, CBX5, SPZ1, ALYREF, LYL1, MCM2, HIF1A, TGFB1I1, FOXO3, CBX4, ACO1, ORC3, MAFG, JUN, TP63, TLX1, SNED1, PAF1, CDKN2B, LPXN, BHLHA15, EP400, ERG, CEBPA, FOXO4, CCND1, NRF1, MYC, RARG, CBX3, MITF, PHB2, GATA6, ASF1A, MYOD1, FOXM1, DMRT1, KAT2A, BUD23, DDX5, THRAP3, SMAD1, HNF1A, ZFP36, RARB, NFIC, DDX17, APOE, YY1, IRF4, HNF4A, MEOX2, FOXP3, MED4, ELK3, E2F2, EP300, VHL, NR1D1, PAX7, CKAP4, HOXD10, SSRP1, MAFF, CEBPD, BMPR1A, TCF4, PRKG1, SF1, MBD1, MED1, ECSIT, HES1, GATA1, ORC6, ID3, HOXA9, PBRM1, URI1, NFE2L3, MXD1, DHX9, HDAC6, ING2, HEYL, KDM4C, SP3, STAT3, HOXC8, DNAJB6, NFYC, RXRG, HIF3A, KMT2E, CUL4B, MCM3, HIC1, GATA4, FOS, CDC27, TEAD2, TFDP2, E2F1, NEUROG1, NKX2-3, ELK1, SMAD6, NFE2L2, PTTG1, NUPR1, HEY1, UBE3A, YBX1, VDR, POLR2A, CDK9, NAB2, WWTR1, ASCL2, ATF6, PPARGC1A, TAF4B, ATF5, TFEB, BCL3, BTG2, MAF, CTNNB1, APEX1, SRSF2, USF1, SND1, PLCL1, CHUK, SREBF2, RBL1, MCM4, MYBL1, SNAI1, MXD3, ATF1, TFAP4, KLF2, TFAP2A, HELLS, ONECUT1, RUVBL1, TAF4, NR1H4, SMARCE1, EIF4E, ASCL1, BRD4, HMGA1, DPY30, PURB, CARM1, MXI1, TBX5, TOX, SMARCB1, MAFK, ATF3, SMAD4, BARX2, BACH1, ZNF281, RARA, ASXL1, FOXO1, PPP1R13L, SPI1, ETV5, MCM7, WT1, FLI1, NPAT, CDC7, AEBP1, SMAD7, BCL6, RB1, STAT4, UXT, RBL2, HOXD3, SCX, TCL1A, EPAS1, ETV4, CREB1, HOXA10, ETS1, SMARCA4, MYCN, DACH1, PAX3, PIN1, SKIL, JUNB, HSF1, PLAGL2, YWHAZ, NFKBIA, PCBP2, NCOA3, BHLHE40, RUNX2, NFYB, CBX1, TFAP2B, SUMO1, HEY2, STAT5A, PRKCB, RNF20, E2F6, KAT6A, ATF4, ESR1, SMAD2, RRP1B, RAF1, RBPJ, ZNF613, FOSB, DTX1, SERTAD2, GLIS2, HDAC10, BRD2, SOX9, STAT1, SMAD5, FOSL2, RUVBL2, AHR, TOB1, TP73, IFI16, RELA, CCNA2, DNMT3B, ARID1A, IRF1, ATF2, FOXA1, SIRT1, ETS2, NR3C2, SRF, SNAI2, PPARA, SMARCA2, HNRNPAB, EGR1, HNF1B, PAX8, PRKRA, NKX6-1, RXRB, MDM2, JUND, MXD4, CEBPB, E2F5, FOXA2, LIN9, CCNA1, KLF3, ZBED6, USF2, CUX1, HDAC3, PML, E2F7, E2F8, PGR, ETV1, KDM5A, AR, NR4A1, UBN1, MYBL2, NFKB1, KDM5B, MAX, RUNX3, NOTCH4, NR1I3, TFAP2C, SKI, TWIST1, HMGN5, APBB1, STK4, DICER1, PLAG1, NOTCH3
Column: mmc3.xlsx-7_UO-31_UPSR-Upstream_Regulator

Genes (400): RXRB, SP2, SMAD4, TFAP2A, NFKBIA, MEOX2, DHX9, FOS, KMT2D, ZIC2, VEZF1, CALCOCO1, ELF3, ELK4, SP100, MYBL2, IRF2, NFYB, BUD23, ZEB2, FOSB, BRCA1, TAF4, IRF9, SOX7, NCOA1, ETV1, GPS2, NCOR2, MBD2, CIITA, MAX, ZBTB33, RELB, WT1, UBN1, CTNNB1, STAT1, TRIM24, ERG, HIF3A, GATA6, LPXN, SPDEF, CNOT7, STAT5B, JUNB, GFI1, CITED4, CUX2, HNF1B, TOB1, GTF2I, BAZ1A, IRF7, BTRC, BATF2, TP53, POU3F2, CREBBP, GABPA, MYCN, EAF2, SNIP1, HNF1A, PAX5, ZNF613, DACH1, EZH2, YWHAZ, FOXG1, U2AF2, TCF7, SOX2, APEX1, ESR2, HDAC3, KLF5, SMAD7, SRF, PA2G4, ACO1, ESR1, NFIB, ZBED6, MECP2, FOXM1, BARX2, BCL3, GSX2, CUX1, HOXD3, BACH1, RBL1, STK16, MDM2, CUZD1, SMAD2, RBBP8, NFIL3, NCOR1, HDAC6, PARP1, RUVBL2, ZMIZ2, SERTAD1, RB1, NKX3-1, MXD3, TRIM37, ZEB1, IRS1, NUPR1, DDX5, USF2, GATA4, EP300, KLF3, EGR1, HDGF, NOTCH2, NFKBIB, SUB1, FOXO4, HNF4A, ARNT, MEF2A, TBX5, ILF3, AHRR, MUC1, VHL, KDM5B, AHR, HR, NFIX, NEUROG1, MSX2, SOX12, ZNF652, PARG, WWC1, KLF10, MYOCD, ZNF148, HEXIM1, CEBPA, HOXB5, SP1, NR4A2, CYLD, SREBF1, JUND, SREBF2, ID1, STAT2, YBX1, SYK, MEN1, PML, CTBP1, HSF4, MYC, IRF3, HOXB9, RARG, SMAD3, CEBPB, BTG2, KLF4, NIBAN2, LRRFIP1, ALX4, EEF1A1, ETV5, RUNX3, KLF2, GLI2, SKI, KLF15, ING2, HOXB4, NR4A1, EMX2, SSRP1, TP73, PPRC1, ITGAV, NFAT5, NR2E1, CKAP4, CSE1L, FLI1, NR3C2, NR3C1, ELK3, YWHAQ, NFATC2, POLR2A, TCF4, CITED2, PSMD10, PAX7, EGR2, FOSL2, IRF4, GLIS2, SMARCB1, NKX2-3, HIC1, NAB2, RUNX1, CCND1, ECSIT, POU2AF1, RUNX2, SIAH2, ZNF197, HEY2, BCL11B, HDAC7, RARA, SMAD5, SUZ12, FOXO1, STAT4, BCL6, TP63, BAD, ARID3B, NSD3, YWHAE, ASF1A, ETV4, TCF7L2, RXRA, NFKB1, KLF14, TCF3, CDKN2A, FOXO3, APBB1, NFYA, ZNF202, TAL1, MEF2D, SKIL, NFATC1, THRAP3, MBD3, SMARCA4, HOXA10, ZNF366, TRIM33, PRDM1, WWTR1, EHF, ZFP36, E2F1, PRKCB, DAPK3, MYB, DDX17, ATF2, CEBPE, AEBP1, SIM1, HDAC1, ID2, HMX2, IFI16, RELA, NFATC3, HLTF, RARB, VDR, ATF4, AR, STAT3, CBX5, SRA1, SPI1, KDM3A, KDM4B, CASZ1, SNW1, REL, CUL4B, SP3, EPAS1, TWIST1, PAK1, RBL2, NCOA3, TFAP2C, FOXA2, CDK2AP1, SNAI2, KLF16, ATF1, MED1, E2F3, HMGA1, ZNF451, CLOCK, EOMES, ZIC1, E2F8, MXD4, SMAD1, GPBP1, STAT5A, EN1, FOXC1, ATF3, SOX11, PPARG, TRIP11, NCOA4, IKZF1, ARID1A, RPRD1B, NR2C2, ICMT, GLIS3, PRMT6, THRA, ATF7IP, SQSTM1, BRD7, SNAI1, SOX17, HTATIP2, RBPJ, MYOD1, APC, JUN, TDG, NOTCH1, CREB1, HMGB2, TFAP4, TEAD4, THRB, BCLAF1, ETS1, FHL2, YAP1, TERT, STAT6, FOXA1, IRF1, SIRT1, CCDC62, PTTG1, NFE2L2, PGR, SATB1, SLC30A9, ARNT2, GATA3, ONECUT1, PYCARD, NOP58, PURB, VENTX, PAX4, PPARA, HTT, ARID1B, PPARD, AKNA, ID3, H4C3, FOSL1, MTPN, SUPT16H, DAXX, SP6, PARK7, HIF1A, GABPB1, PDX1, YY1, CCN5, ETS2, CIC, POU5F1, LEF1, USF1, HIPK2, ARID2, SOX4, NKX2-1, BHLHA15, KDM1A, PRDM5, MEF2C, ALYREF, PAX3
Column: mmc3.xlsx-8_OVCAR4_UPSR-Upstream_Regulator

Genes (387): IFI16, RARA, PBRM1, FOXP3, ARNT, HELLS, RUNX2, MED13, TSC22D3, ZIC2, CCNA2, BMAL1, SOX3, TBX5, RBM14, RUVBL1, FOSL2, SP1, REL, TFAP2B, TEAD4, NR1H3, SRF, GTF2H4, NFYA, RAF1, BACH1, AR, SIAH2, NFE2L1, UXT, FOXO1, CREB1, SMAD4, SNAI2, TAF4, HMGA1, GLI3, MAFK, CDKN1A, SUPT16H, MYC, EGR1, MDM2, GATA4, MBD2, TFAP2A, ORC2, GATA6, SREBF2, ERG, ARID4A, ORC1, TBX2, ZBTB17, STAT1, PDX1, RUNX3, TCF7L2, HDAC3, E2F4, TRRAP, RBPJ, EBF1, POU2F1, KAT6A, HOXA5, LIN9, NSD2, BRCA1, NR1I3, SMARCB1, E2F8, BRD4, NCOA3, CACNA1A, GABPA, PTEN, E2F6, ISX, SMAD2, PPARD, PAX8, PPRC1, PLAGL1, PAX3, PRKCB, SOX2, XBP1, CEBPB, NFIL3, LEF1, MYBL2, MECP2, NCOA4, FOXO3, DDX17, TP53, AHR, BRD7, SOX1, NUPR1, CEBPA, RELA, POU2F2, BTRC, CEBPD, NFYC, CHUK, TWIST2, HNRNPK, SP3, POU5F1, EPAS1, SUB1, TAL1, E2F1, HSF2, KDM4C, ELK3, PPARGC1B, ESR1, MYCL, CLOCK, KLF2, MITF, CKS2, BATF2, NKX2-3, ATF6, FOXD3, ATF3, NR3C2, HLX, E2F2, KMT2E, PPP1R13L, GRHL2, CCNH, STAT5B, MLX, GTF2I, HOXA9, URI1, ATF4, NFIC, HDAC2, PPARGC1A, CTNNB1, PLSCR1, SMAD3, YY1, RUVBL2, SNIP1, PLAGL2, TLX1, HDAC7, POLR2A, FOS, HTT, TCF4, ELF3, FOXO4, ONECUT1, RBL2, EHF, CDKN2A, CDCA7L, TFAP4, MAFG, WT1, RBL1, KDM5A, HEXIM1, IRF7, SRSF2, NR5A2, HOXA10, NCOA2, SSRP1, GMNN, ZMIZ2, MAFF, SP100, ZBTB7A, YWHAB, HNF1B, NR4A1, ETV5, ZBTB33, DAPK3, RRP1B, CBX4, CTBP1, PLAG1, ZFP57, EP400, BRCA2, CBX5, SREBF1, TFDP1, MEOX2, NFE2L2, MTBP, SMAD7, PADI4, ETS1, HOXA11, NFKBIA, CREM, STK11, SATB1, GLI1, MCM3, TRIB3, PML, ASCL1, FOSL1, GATA1, DDX5, CUL4B, KMT2D, DNMT3B, TRIM37, RNF6, DHX9, RCAN1, HOXD10, MED1, CREBBP, KDM4A, SMARCA2, HBP1, ESRRA, BMI1, STAT4, TOB1, EZH2, PIAS1, YAP1, DDIT3, TFDP2, ESRRG, MAX, E2F5, RBBP8, NANOG, SPI1, RBCK1, PPARG, STAT3, RNF20, STAT5A, MED15, PAX6, ID2, PAF1, SRSF1, ID4, ACO1, LCOR, CREBZF, TP73, SMARCA4, HSF1, RB1, DRAP1, BHLHA15, MCM7, CBX3, PAX7, MXI1, ESR2, KDM5B, IKZF1, HIF3A, RNF187, NKX2-1, CCNE1, MYB, E2F7, SHOX, USP22, SQSTM1, HAND1, TCF3, NR3C1, BTG2, MMP12, HNRNPA2B1, U2AF2, HIF1A, ZNF217, NIBAN2, EGR2, SIN3B, MYOD1, MXD3, KLF5, ZBED6, SOX6, FOSB, FLI1, JUN, TSG101, NPAT, MAPK1, NFYB, MXD1, ASCL2, NEUROG3, NOTCH1, JUNB, PHF8, MCM2, ID3, TP63, DMRT1, H2AZ1, MEN1, SOX11, RXRA, KLF4, MXD4, NCOR1, NKX2-5, YBX3, VHL, ID1, SKI, CDK9, NRIP1, PARP1, JUND, ZFP36, AATF, ATN1, CUX1, PTTG1, KLF1, MAML1, ARID1A, PGR, MCM4, KAT5, MYCN, MNT, HMGA2, ATF1, KDM3A, CREB3L4, PIN1, SNAI1, SS18, GPS2, THRB, CCND1, FOXM1, NUP98, CRTC1, DPY30, KLF3, E2F3, SIRT1, FOXA1, NELFA, IRF4, KEAP1, ATF2, PPARA, CARM1, BHLHE40, MAGED1, HOXD3, HOXC8, HDAC1, HNF4A, NRF1, CSF1R, TEAD2, TFEB, TFAP2C, SERTAD1, CDX2, DACH1, EP300, SMARCE1
Column: mmc3.xlsx-9_ABC-1_UPSR-Upstream_Regulator

Genes (62): PPARGC1A, BACH1, NR1I2, VHL, SREBF2, CTNNB1, TP53, CEBPA, USF2, HMGA1, ATF1, CREB1, NFE2L1, BRD4, TCL1A, ECSIT, ETS2, TFAP2A, NCOA2, EGR2, CLOCK, BTG2, NR0B2, CREM, ZBTB17, SQSTM1, SPIB, E2F2, HIF1A, NFE2L2, NFKB1, SMAD2, SIRT2, PPARG, NR4A2, EHF, RXRA, TFE3, NCOA3, DDIT3, HTT, JUND, RELA, TBX2, GABPA, MAFK, PPARA, SP1, FOXO4, HDAC3, BACH2, BRD2, KDM3A, ELK3, AR, ETS1, NRF1, KEAP1, EPAS1, ESRRA, MAFG, SREBF1
Column: mmc3.xlsx-10_RKO_UPSR-Upstream_Regulator

Genes (10): MYC, TRIB3, TP53, ATF4, SMARCA4, ESR1, MAX, NUPR1, CTNNB1, SREBF1
Column: mmc3.xlsx-11_COLO320DM_UPSR_selected-Upstream_Regulator

Genes (45): NUPR1, MAX, SMARCB1, RBL1, TCF3, NFYA, KDM5B, NCOA3, TBX2, HDAC1, FOXO1, MITF, HIF1A, CCND1, E2F2, ZFP36, FOXO3, HSF1, MED1, E2F6, FOXM1, RB1, AR, PGR, TP73, CEBPB, HNF4A, PPARA, CDKN2A, SP1, E2F3, PPARG, VHL, RARA, SMAD7, MYC, BRCA1, YAP1, YY1, CCNE1, ESR1, MYBL2, ATF3, TP53, E2F1
Column: mmc3.xlsx-12_UO-31-IPA_UPSR_selected-Upstream_Regulator

Genes (26): SMARCA4, PPARG, SP1, JUND, TP63, NKX2-3, ESR1, KDM3A, KLF2, VHL, RUNX3, TWIST1, TP73, RELA, CBX5, ETV5, CTNNB1, YAP1, HIF1A, STAT5A, NFKB1, ESR2, JUN, EZH2, BRCA1, MYC
Column: mmc3.xlsx-13_OVCAR-4_UPSR_selected-Upstream_Regulator

Genes (49): YAP1, CBX5, ESR1, E2F8, MED1, FOXO1, TAL1, KDM5B, E2F4, HDAC1, TP53, TOB1, MYCN, CDKN2A, E2F2, CCNE1, NFKBIA, NFYA, ESR2, FOXO3, TBX2, RB1, TP73, MYC, NR3C1, MYBL2, MAX, NUPR1, RARA, PGR, E2F1, GLI1, E2F3, RBL1, GATA1, E2F6, SMARCB1, MITF, AR, BRCA1, CCND1, TCF4, FOXM1, NCOA3, CREB1, SP1, HNF4A, YY1, TCF3
Column: mmc3.xlsx-14_ABC-1_UPSR_selected-Upstream_Regulator

Paper: PMC8313754 (part 4 of 4)
